Paper: PMC13715927
Source: Rummagene, which extracts columns of genes from supplementary tables. Genes are given as human symbols even where the study used another organism, and not in the table's order.

Column: iovs-67-12-51_s002.docx-0-Transcripts
Genes (9): ACTA2 CD163 FN1 GAPDH IL10 IL1RN MMP2 MMP9 TGFB1
